Paper: PMC9434152
Source: Rummagene, which extracts columns of genes from supplementary tables. Genes are given as human symbols even where the study used another organism, and not in the table's order.

Column: Table_1.xlsx-Sheet1-Coagulation-related_genes
Caption: The Molecular Signature Database (MsigDB) was utilized for selecting 139 CRGs in total ( **Supplementary Table S1**)  Click here for additional data file
Genes (19): MMP2 F9 C1R F12 C3 F2 C1S MMP14 SERPING1 F10 MMP9 PROZ SERPINE1 PLG PROC CFI C2 CTSO TMPRSS6

Column: Table_1.xlsx-Sheet1-Unnamed_1
Caption: The Molecular Signature Database (MsigDB) was utilized for selecting 139 CRGs in total ( **Supplementary Table S1**)  Click here for additional data file
Genes (19): A2M CTSV VWF MMP1 MBL2 BMP1 HPN LGMN MMP8 CTSB F8 FURIN CFB FGA MMP11 F11 THBD TIMP1 F13B

Column: Table_1.xlsx-Sheet1-Unnamed_2
Caption: The Molecular Signature Database (MsigDB) was utilized for selecting 139 CRGs in total ( **Supplementary Table S1**)  Click here for additional data file
Genes (19): FGG C8B ADAM9 FN1 OLR1 CTSH PLAU C8A CLU GSN LAMP2 PLAT SPARC PROS1 CAPN2 MASP2 C9 MMP10 RGN

Column: Table_1.xlsx-Sheet1-Unnamed_3
Caption: The Molecular Signature Database (MsigDB) was utilized for selecting 139 CRGs in total ( **Supplementary Table S1**)  Click here for additional data file
Genes (19): FBN1 CRIP2 KLK8 LTA4H F2RL2 DUSP14 CD9 PRSS23 ITIH1 CASP9 GP9 APOC1 SERPINC1 CTSK MST1 CFH GDA ANXA1 PREP

Column: Table_1.xlsx-Sheet1-Unnamed_4
Caption: The Molecular Signature Database (MsigDB) was utilized for selecting 139 CRGs in total ( **Supplementary Table S1**)  Click here for additional data file
Genes (19): SIRT2 PEF1 SERPINA1 TF MSRB2 TFPI2 APOA1 GP1BA MMP3 MEP1A KLF7 CSRP1 COMP CTSE GNG12 F3 ITGB3 KLKB1 CAPN5

Column: Table_1.xlsx-Sheet1-Unnamed_5
Caption: The Molecular Signature Database (MsigDB) was utilized for selecting 139 CRGs in total ( **Supplementary Table S1**)  Click here for additional data file
Genes (19): APOC2 LRP1 CPN1 RABIF WDR1 MMP15 RAPGEF3 THBS1 PF4 C8G SERPINB2 CPQ HTRA1 ITGA2 HRG RAC1 MAFF DPP4 FYN

Column: Table_1.xlsx-Sheet1-Unnamed_6
Caption: The Molecular Signature Database (MsigDB) was utilized for selecting 139 CRGs in total ( **Supplementary Table S1**)  Click here for additional data file
Genes (19): S100A13 DCT APOC3 CPB2 LEFTY2 ANG SH2B2 PECAM1 TIMP3 USP11 PLEK P2RY1 PDGFB HMGCS2 C1QA MMP7 DUSP6 ISCU CFD

Column: Table_1.xlsx-Sheet1-Unnamed_7
Caption: The Molecular Signature Database (MsigDB) was utilized for selecting 139 CRGs in total ( **Supplementary Table S1**)  Click here for additional data file
Genes (5): GNB2 S100A1 ACOX2 HNF4A ARF4
